Paper: PMC12394658
Source: Rummagene, which extracts columns of genes from supplementary tables. Genes are given as human symbols even where the study used another organism, and not in the table's order.

Column: 41420_2025_2693_MOESM1_ESM.docx-0-Kinase
Genes (29): ABL1, ACVR1B, AKT1, AXL, CHEK1, CHEK2, CLK1, DAPK1, EGFR, GAK, HIPK1, ITK, JAK3, KDR, MAP2K1, MAP3K19, MAP3K9, MAP4K4, MAPKAPK2, MARK1, MARK4, NTRK2, PAK2, PIK3CA, RIPK2, SIK2, SRC, TEK, WEE1

Column: 41420_2025_2693_MOESM1_ESM.docx-0-Kinase_1
Genes (30): AURKB, BMX, BRAF, BRSK2, DCLK2, DYRK1B, EIF2AK3, EPHA2, EPHB4, FGFR1, IGF1R, IRAK1, IRAK4, LCK, MAP4K1, MAPK8, MET, NEK1, NEK2, PIM1, PKD2, PLK1, PLK2, ROCK1, RPS6KA1, SGK1, SYK, TAOK1, TSSK1B, ULK2
